Gene lists read by software from the paper's tables and supplementary files (Rummagene). Names were converted to human gene symbols, whatever the organism studied; row order is not kept.

Genes (2187): MYO10, PKN1, FLNB, ARID1A, FHL1, SELENOS, INO80C, LGALS3, PTBP2, PHF6, PPT1, STMN1, NCK2, DAB1, LRRC8A, CD164, LAMB1, POC1A, AKR1A1, MGST1, ZKSCAN1, TRAF7, FLNC, EBF3, HNMT, FSCN1, GPR34, LUC7L3, PGK1, SAV1, PABPN1, RESF1, FCGRT, DCLK1, TAMALIN, P3H4, WDR1, TKT, RAP2A, HES1, LRCH3, DYNC1H1, PPP2R5E, CDH13, SNX10, HNRNPH1, PLOD3, OLFML2A, CALCRL, MAP1LC3A, SNAP23, FGD2, RAB11B, SRSF3, CKS2, EPS8, AVPR1A, CDC42BPB, VEZF1, SRRM2, GPX7, PPARG, MTARC2, IFI30, HDAC1, PHC2, RAB5A, FNTA, BCAP29, OSTC, GUCY1B1, RPL7, GNB1, IQGAP1, ARPC3, CDH6, VMP1, SECISBP2L, KANK3, IFITM3, HSBP1, AP2S1, SRPK2, SYNPO2, LENG8, KDELR3, PLSCR1, SNX3, AKR1B1, KDELR2, EVA1B, HOXC8, VCAM1, MRPS26, AP2A2, APOA1, FBLIM1, USF2, ISYNA1, IGF2BP2, CCN2, B2M, PRKACB, UBAP2, ALDH1L2, COL21A1, MRPL43, NFE2L1, HNRNPM, SEC31A, LTBP4, BAZ2A, CTNNB1, FLT1, MFAP4, LAPTM5, SRGN, IKBIP, KLF6, PPP1R21, SMNDC1, SOD3, COXFA4L2, PPIC, CCND1, TACSTD2, GNA11, EMILIN2, CHID1, ZCCHC24, HOXD8, GNG10, NIBAN2, RALB, NECAP2, CLTA, PCMTD1, AIF1, ARRB1, ALDH18A1, PCSK1N, ITCH, FLI1, ARHGAP4, EIF1, TCF25, PIK3C2A, FNBP1, SLCO2B1, FGF2, TCN2, FMNL3, NPDC1, PNN, REEP3, CDH19, PTPRJ, COL6A6, NR4A1, GRB2, IMMP2L, TMEM50A, TNS2, TENT5C, CD14, GIT2, CDC25C, RPL22L1, BCL6B, TGFB1, LGR4, RB1, SOCS1, LAMTOR1, GABARAPL2, GATD1, HECTD1, ZFAND6, KBTBD2, ADGRA2, TLK1, PDE2A, NOTCH1, FLRT3, GMDS, SERF2, NFU1, MFRP, PLOD1, CST3, SDF4, BTNL9, ANGPTL2, LRPAP1, EVI5, HNRNPD, DNAJC7, TAOK2, ARF4, CDH11, HNRNPA0, ID3, ELK3, THBS2, SSR3, CMTM7, ADAMTS4, DUSP1, MESD, GNAS, SDC2, GINM1, TMOD3, SPPL2A, PLVAP, SOD1, TGFBR2, UBE2Q1, HP1BP3, RASA1, VIM, RBM42, ZFAND2A, LY86, FLNA, SRSF4, GUCY1A1, MPZL2, CKB, PLEKHA2, ACAT2, ACAA1, VASN, HYPK, REV3L, TCAF1, HAT1, NOTCH3, EDF1, TLN1, ZBTB47, FYB1, NFIX, CACYBP, ITGAV, LAMC3, EFNB1, PFDN1, SPTBN1, BTBD6, PNRC2, PTPN13, NOTCH2, CORO2B, MAP7D1, MAGT1, SMAP1, RHOQ, KCTD10, LITAF, CCDC80, MGP, COL27A1, ITPR2, ARF6, CRIM1, PAFAH1B3, TMEM204, HSPG2, EMC4, MBNL2, SERPINH1, STOM, ESAM, ZYX, PKIG, CUX1, RHOA, COX4I1, SMARCA5, GAS2L3, C1orf198, RUNX1T1, RELL1, PLEKHG5, SLC44A2, LMF2, TFAP2B, SDC3, RIN2, ATP5MC2, H1-0, FAM114A1, LAMP1, EDNRA, NPTN, NDFIP2, CERS2, SPAG8, URI1, APP, LIMK2, DDR1, TMEM123, GIT1, MAPK12, HMGB2, PSME1, HNRNPA2B1, JPT1, CPEB4, PLEC, TANC1, RPL6, EML4, CNPY2, ATP5MC1, GNAI1, NFIA, FBLN5, EMC7, MYO1C, HMOX1, RAP1A, SIRT2, MT-CYB, CD36, F2RL2, NDUFAF3, ABI1, PRDX4, HEY1, PNISR, GFRA2, RFXANK, PIP4K2A, LAMA4, NOL7, TMSB10, ITGA1, NAA20, HSPB6, ODC1, SMIM1, NRP1, NDRG2, LBR, CAMK2G, CLTB, SHOX2, CERCAM, COL12A1, MSRB3, SPON2, HSP90AB1, DENND5A, CLK1, DST, STX12, SYTL2, HGS, PGAP2, CCDC117, NR2F2, OAZ1, C1QA, GLI3, STAT3, KIF1A, SLC16A7, DAAM1, RSF1, SMAD1, VSIG4, DYNLRB1, ORC4, APLP2, ASAP2, ARAP3, SOS1, DSC2, CDC5L, DDIT4, C5orf24, SERINC5, LGALS1, PLPP1, EGR1, ARHGEF15, CAMK2D, OLFML3, GPSM1, FABP5, PRRX1, XKR4, PHF20L1, PLIN2, SEMA3G, TNFRSF21, BZW2, NDUFS4, NCOA4, RGCC, ITGA7, C1orf122, VPS13C, RPL11, TSPAN13, MAF, PELO, NES, HPRT1, RAC3, UQCRC2, REEP5, ZFP36, GNB1L, CTSF, NDUFA8, MRC2, SDC1, NELFA, SMARCD1, KPNB1, APLN, YWHAB, ATP2B1, TUBB, EBF2, PPFIBP1, DEK, HIF1A, TNS3, SNX6, MGAT4B, NCF4, CSF1R, GRK2, CIB1, FKBP3, ZMYND8, SLC49A3, IGDCC4, ENTPD1, MYO1B, BLOC1S1, SERTAD1, RAMP1, RASSF3, COX4I2, RPS11, MTDH, DCTN3, SP3, BDP1, PSMC2, FHDC1, SNRPE, YWHAH, RCSD1, GPCPD1, ZMIZ1, LRP1B, ADAMTS2, ASPN, RPL7A, SNTB1, DUT, JAG1, KMT2C, GPX8, ITGB4, SMARCD2, CARHSP1, ADAM23, WTIP, DDX18, IRS2, GNB2, SLC38A10, TSPO, SPARCL1, CAPN2, MANF, ATRX, FABP4, PKP4, CHIC2, SPCS3, ID4, GPRC5B, ATF3, DBI, AJAP1, LHFPL2, FCER1G, GPX4, TFDP2, RPS27A, ARHGEF7, CDK14, CEP170, TSKU, TAF1D, VGLL3, RPLP0, TSPAN18, MXRA8, ID1, SPINT2, TEAD2, CCL4, AJUBA, FAM111A, FUNDC1, ITSN2, RPL4, COL4A2, IFNAR1, CSRP2, KLF2, IGFBP2, CAT, MTUS1, SHOC2, HPGD, GMFG, MYH11, DCN, TBC1D9B, BHLHE40, GADD45A, MYO1E, CHRDL1, BEX4, KRT7, DUSP2, TEK, RDX, CTSH, RGS2, TMED5, RHOB, CXCL2, CNOT4, VPS4B, RRBP1, GATA3, IMP4, FGL2, ATP8A1, CCN1, ADCY4, UBAC2, GLMP, ITGA6, IRF2BP2, SPP1, BCL7C, RCAN2, RTRAF, EMP1, MOXD1, HNRNPR, CNTFR, P3H3, SPTAN1, MT-ND4, CCM2L, PDE5A, IRF6, SRSF5, PCNP, CMTM3, ERBB3, HSPD1, CALD1, SMC2, SLK, JUP, PTPRM, REXO2, CTNND1, SLC22A17, ARNT, PTN, COL16A1, AXL, MED13, CNP, CCND3, MAP3K11, HBP1, ZBTB1, PIK3R1, CDC42EP3, LDB2, IGSF6, CLEC1A, ZBTB22, SMC1A, ARHGEF3, RBBP8, VASP, CTTN, LIMS2, MEX3D, NEURL1B, MAP1LC3B, COPZ2, CDKN1B, RGS5, RGS3, CIB2, RALA, HLX, ZBTB38, RHBDF1, KDR, BEX1, TUBB2B, PPP1R15A, CLIC4, OSBPL8, CRYBG3, POSTN, SERP1, PDGFC, RAMP2, PLAUR, MAGI3, LAPTM4B, CADM4, NTAN1, PRMT1, UGDH, CMTM5, ETNK1, RASGEF1C, AHI1, YAP1, HOXD9, KHDRBS3, FZD6, PTK7, RBFOX2, FTL, CCL14, PIM3, COG3, MEF2A, TMEM47, RPUSD1, DDX5, NIN, ALCAM, F11R, HSP90AA1, PITPNB, PTPN12, HMGN3, MTA2, MT-ND1, NPNT, RSU1, COLGALT1, ADGRF5, MFGE8, SINHCAF, SRPK1, YPEL3, DNAJA1, HSPE1, PLCB1, S1PR1, LIMCH1, PPP2CA, TNFAIP6, CYBC1, CLDN11, GMNN, MRC1, PLP1, AOPEP, FASN, CAVIN3, SERBP1, SOX9, COL6A1, JMJD1C, PLXDC2, GLT8D2, ADNP, MMP23B, KMT2E, ADGRL2, LIPA, CHST3, POLR1D, PAX3, TSC22D4, RBMS2, PAK2, APRT, KPNA2, ATXN7, RARRES2, TP53, MOSMO, MYLK, CORO1C, CSNK1A1, H3-3A, PSAT1, ZFAND5, DYNLT3, PCDHGA4, QKI, PHIP, PER1, MYLIP, SERINC3, UTRN, FKBP7, TCF4, RPS15, NUDT3, ANKRD12, RNF2, MYADM, RAN, SMOX, PTPRG, PLAC9, PCNA, SELENOT, VCAN, NFKBIZ, CNN3, TPPP3, SYPL1, MEST, AVPI1, WDR74, SYNE2, COL3A1, L1CAM, LUM, CD109, TAX1BP1, ADAM15, DDAH2, CTSV, KLF5, GADD45G, GPX1, FLOT1, PLEKHO1, METTL25, PRRC2C, MAP1A, CYB5A, FUS, HSPA6, RABGAP1, TMEM87A, SPCS2, PSMA7, ESD, COL4A5, RELN, MAZ, ZSWIM6, EPHX1, HDAC7, SOD2, NR2F1, KIF3A, TLE1, PLEKHA5, GULP1, KIAA1217, SAT1, TIAM1, IK, DBNDD2, CCT7, HBQ1, BAG6, NDUFC2, RABAC1, C12orf57, GNPDA1, C11orf58, HYAL2, ETS2, PLK2, RPL22, PRPF6, HTRA1, GFER, SLC30A1, FILIP1L, KRT10, MYL9, DVL1, COL5A1, CDC42EP1, STAT5B, IGFBP5, PALM2AKAP2, CD200, CDC42, MRTFB, IGSF10, MCUB, ST6GALNAC4, CNDP2, GPI, DACH1, KITLG, PCOLCE, ACTN1, HSPA12A, PTPRZ1, PPP1CA, C1orf115, ENO1, GXYLT2, GAB1, MBNL3, RPN2, RNPS1, TSPAN5, DLL4, FBLN1, DNASE1L1, EPS15, SATB1, BAZ2B, DMAC2, PHF11, DTNBP1, HSPA5, BEX3, PDGFRA, AFAP1L1, YKT6, PERP, ACTR2, NONO, PNRC1, STAB1, CXCR4, CUEDC2, EPCAM, PTPN6, MFAP5, TTC3, MMP2, TWSG1, CD53, DIAPH2, EIF3M, DHX9, GSK3B, CPED1, FKBP14, TYROBP, TAF10, BCR, FRMD6, ELF1, PLXNB3, SSR2, IRF8, YES1, SCP2, RNF149, ABCA1, VAV1, CDCA7L, NAGA, CISD3, OBSL1, IPO11, SERPING1, RPS3A, IL6R, EEF1B2, PRRG4, ADGRE5, RABEP1, HOOK3, HTRA3, CCDC28B, PTPRF, SSR4, CDKN1C, COL5A2, COL9A3, PAM, FOXP1, FNDC3A, RASD1, HNRNPH3, RPS12, EBF1, AHSA1, CNN2, THOC6, LAMA3, MCC, ARHGAP31, SLC44A1, DYSF, PDIA4, PDGFA, CYSLTR2, HPCAL1, CRABP2, RIPOR1, HHEX, HCLS1, CXXC5, ATP1A1, SKIL, ADGRG1, CTSA, COL6A3, CEBPA, C1QC, NPY, DBNL, GAS6, VCL, ACE, CCL2, ARMH4, SCRG1, N4BP1, GSTO1, ARID4A, MAP4K4, PHACTR2, TOP2B, KIF5B, MOB1A, SEPTIN11, FGFR2, SNCA, FBRSL1, DDX17, ETV3, SNTB2, CBLB, TXNDC17, PSPC1, KANK2, UPF3B, ARL4D, LEPROT, ADAM10, ECHDC2, RTKN, SHE, UBXN1, RASSF1, REX1BD, PPP1R18, SERINC1, MYCT1, TMEM9, TNF, JPH1, LGMN, DEPP1, MTCH1, NUDT14, TOLLIP, B4GALT1, SF3B2, CDKN1A, GRHPR, AAK1, ATL2, SARAF, PPP3CA, LMNA, SMDT1, YWHAZ, S100A1, RPS20, FOLR1, MEGF9, VAPA, KTN1, DYNC1LI2, GAS7, SMTN, SMCHD1, ANPEP, LAPTM4A, SMIM7, LHFPL6, ARHGAP18, CITED1, GPBP1L1, NID1, DYNLT1, REL, TSPAN15, UAP1, TNIP1, TMEM88, NID2, AKAP12, RPS8, KRAS, AKT3, ENHO, PDIA6, FEZ1, PYCR1, LAD1, TRIM22, NFKBID, JDP2, OLFML2B, DHX36, MILR1, CALM1, EFNA5, CHMP2A, LGALSL, ADAMTS20, TMEM160, C1QTNF6, SH3BGRL3, PIK3C2G, ANKRD50, WAS, MMD, ADGRL4, TMED4, NFIB, LAT2, LCP1, FARP1, OXR1, PRKCB, ANXA1, RPSA, RPS21, IRX1, SAP18, ARRB2, VPS37B, COX7A2L, P4HA2, ARHGEF2, VEGFC, NUCKS1, TLE4, SUGT1, MPP1, SRSF10, RXRG, GARRE1, TPM2, HNRNPA1, PSAP, TMEM214, MTURN, NPR1, EFEMP2, MMP14, EEF1D, FKBP4, NAP1L1, ATP1A4, SYDE1, STK17A, HSD3B7, ERG, SEPTIN2, PPIB, RARG, RAB1B, CAST, BUB3, SNX2, DDX39A, MAGED1, CASP7, UACA, CXCL12, ASPH, MCCC2, TGFBR3, ESYT1, KIDINS220, EIF3I, SHC1, NCK1, PHLDB1, OPTN, P3H2, HDGF, HACD4, MEOX2, JAM3, VCP, NFKBIA, CHST7, PQBP1, AIF1L, CCDC3, LAMTOR4, BARX2, CASP6, OGA, KLF3, PRDX2, PRCP, LY96, SOX10, COQ10B, PDE4B, PTBP3, GNPDA2, MIF, KLHL13, ARHGAP28, MED30, ARL5A, LRIG1, WWC3, ADAMTS1, FST, TAX1BP3, TFPI2, KIF1C, HK1, EFNA1, MYCBP2, NRXN1, SESTD1, CD68, CDH1, COL5A3, CTSB, DYNC1I2, KLF13, BACH1, SLC39A7, TMBIM6, RAI14, CPXM1, EBI3, LTBP1, BGN, MSN, TJP1, SORT1, RBPMS, KLC3, SCAND1, RAB1A, KIFAP3, OSR2, PRSS23, TNFAIP1, CLEC3B, DUSP6, INSIG1, KCNJ8, METRNL, EMILIN1, MCAM, MCF2L, LRP10, ZFP36L2, TSPAN9, NOTCH4, CLEC11A, CFL1, CEP68, ITGB1, HBEGF, MRGPRF, SH3PXD2A, CISH, SLITRK6, CTNNBIP1, CLMP, APCDD1, ACVRL1, SLC25A5, ITPRID2, RPL34, PHGDH, UBE2M, HLA-DRA, RASAL2, COL17A1, PPP2CB, TM4SF18, PCM1, CDH5, GEM, RTN4, DCHS1, TRMT112, NGFR, ZEB2, TUBB6, SRPX, UFD1, UBXN6, EGFR, SON, BRI3, NEU1, CD44, IGFBP4, GLUL, MRPL57, FERMT3, TIMP1, PRR13, ST8SIA4, NFKBIB, ANXA5, SYS1, EIF3H, PRNP, UBALD2, TGFB2, DPYSL3, PJA2, SHISA4, CAVIN2, APOLD1, DOCK6, MAP2K3, PECAM1, LUZP1, LMAN1, ACTN4, PTP4A1, EDNRB, CALR, TAGAP, CD9, SELENOW, CAVIN1, MATN2, ENO3, RGS19, KAZALD1, CARD10, PDGFRL, CRTAP, SLC35F1, QSOX1, ZNF664, PDGFB, SLC25A6, DIAPH1, SSR1, NME2, CSTB, EIF4G3, ERP29, MT-CO2, CREB3L2, SLIT3, GABARAPL1, GTF2E2, AEBP1, RSRC2, DNM1, HSPA8, TNS1, SEC61B, VSTM4, ADIRF, ESRP1, NRP2, PACSIN2, TM7SF2, ATP8B1, CFD, TPT1, TMEM245, H2AZ1, SPATS2L, CCDC88A, AP1S2, NDFIP1, MPDZ, RPS18, NCKAP1, ARHGDIA, NREP, CLEC14A, CLTC, RNF13, WASL, GAPDH, RCBTB2, PPP1CB, SFRP2, LDHA, GNAI2, OGN, ARL3, GHSR, UCHL1, GFRA1, BLVRB, ARHGEF6, MMRN2, C1orf21, ITGB2, ADAMTS8, PDCD4, FUCA2, STAT1, NUCLEOLIN, MYC, DIP2B, CIART, FSTL3, ISG15, PCDH17, FKBP9, SEPTIN9, ZNF326, GPR17, ITGA2B, AIDA, TTYH2, WWTR1, EEF1A1, CCPG1, RANBP1, PELI1, ARPC4, MT-ATP6, ORMDL2, TBC1D1, KLF7, DDOST, SUN1, FKBP8, FUBP1, ACADM, MSX1, CPPED1, DCAF6, ZDHHC18, KARS1, CYC1, GATM, SNAI2, ANTXR1, SLC3A2, SASH1, SSB, ADM, ENAH, LTBP3, SERPINF1, TMEM134, NABP1, HYOU1, RNF38, GLUD1, DCXR, ID2, MAT2B, TSC22D1, BIRC3, PRPS2, BCL2A1, MACROH2A1, PXDN, ATG3, FERMT1, PTH1R, MAPRE1, SMARCA4, CAV2, FBLN2, APOE, ZBTB44, C1QTNF2, DNAJB1, ABLIM3, LAMTOR2, DSTN, AMOTL2, TCEA2, S1PR3, CEBPB, PAWR, USP6NL, ARF1, GATAD2B, THSD1, SURF4, TSTD1, BMP1, RNF19A, PLD4, TRAPPC5, RPS28, SFPQ, SCARB1, CLDN5, RPL28, GRAMD1A, COX7A2, ARL6IP1, ITIH5, CACHD1, IL6ST, CLEC2B, PKP3, PPP2R2A, MYOF, PMEPA1, IDH2, TGFBI, SLC25A3, CANX, EPN1, MAPK6, CAPG, PRXL2A, PXN, ZNF24, SLTM, CASP3, C1QB, YWHAQ, SNRPB, ELOB, AP1AR, DAB2, TMCO1, G3BP1, MGMT, AGRN, NUDC, UBB, ACTB, PCBP4, RPL5, AFDN, ISCU, CWC25, PARVA, CCNI, RBPJ, VAMP5, JCAD, THBS4, NRDC, DKK2, COL1A2, CSRP1, PGRMC1, UBE2H, USP1, UBE2D3, ZCCHC8, TIE1, NR1H2, F3, KCNAB3, LYPLA1, RPL36AL, SARS1, UBAC1, SAR1A, CD151, FJX1, SKAP2, TXNL1, SUMF1, SORBS2, SPNS2, BZW1, FGFR1, PATJ, SH3PXD2B, HERPUD1, PLK3, TMEM109, NCBP2, PYCARD, EIF1AX, EVI2B, ERH, IL33, VAT1, UBE2S, MDK, CHD4, EN1, PPP1R12A, NKG7, CXADR, SAE1, ARL4A, CFP, ARGLU1, SEMA3B, REM1, SEC61G, ECM2, ARID4B, ABI3BP, CDC42BPA, ANO6, DNAJC1, TSPAN3, PAPOLA, CNMD, CCNYL1, SH3KBP1, RALGPS2, AK3, DNAJA4, KRT5, BAZ1B, MMP15, NEDD9, FNBP1L, TXNDC5, SCAF11, HSPA12B, MT-ND2, CASKIN2, KRT14, CCSER2, CADM3, FAM13C, ABHD17A, FN1, GUSB, KLF4, AHR, SPI1, MT-ND3, PLEKHA1, SPRED1, TCF12, PPP1R13B, SH3D19, AQP3, TMED3, COX17, SLC75A1, SAMD4A, SPAG9, EMP3, COL1A1, ARHGAP1, CLASP1, VWA1, RALGAPA1, PICALM, MPZ, ACER3, ADRB2, EIF1B, EIF4G2, ARL8A, LAMC1, TPM4, OAZ2, AGPAT5, TM4SF1, ABLIM1, NDUFB10, DEPDC1B, RFC2, PHACTR1, HRAS, NAV1, RRAGC, NOP56, NHERF2, FRMD3, RRM1, SFT2D1, CLDN4, CYBB, PON2, HBB, APBB2, SNRK, RAC1, NLGN3, EGFLAM, SRSF2, PPP2R2B, H2AJ, CTSZ, MBP, CTSC, GJA1, AIP, S100A11, ARPC5, COL14A1, CD320, HSP90B1, CGGBP1, ITM2C, LMO2, ZBTB10, RAPGEF3, ITGB5, ZFYVE16, CLU, SEMA6B, ENSA, NR4A2, MECOM, COL18A1, PTX3, ERLEC1, ACTA2, CD93, MBTPS1, FOS, HYCC1, SOX17, LASP1, GPAA1, NIBAN1, POU2F3, RTF1, TUBA1B, COMMD1, WASF2, H2AZ2, PRDX1, OXCT1, GSDMD, CORO1B, SH3GLB1, THYN1, SLC39A10, ANKRD10, CCND2, P3H1, PEA15, UBC, ADD3, IER5, PLCG1, RGS10, TWF2, ARPC5L, FAM89B, MT-CO1, SLIT2, BTF3, FOSB, SLC31A1, FAM110A, IGFBP7, PTMA, TBCA, GRAMD2B, CTRC, RPS6KA3, PTPN18, DMRT2, MRPS25, STPG4, POLE4, ANGPTL4, TMEM59, ATM, ROBO1, BRD3, SGK1, ALOX5AP, GLG1, FHL3, FMOD, LPAR1, TIMP3, ECE1, CASP10, ROBO4, RANBP2, FXR1, PSMB8, PHLDA2, PHLDB2, CHD7, PTOV1, MAN1A1, ICAM2, POLR2F, RAC2, COX8A, EZR, ARPC2, KCNMB4, PIEZO1, RASL11A, PTPRS, GPM6B, CD248, RYBP, GTF2F2, CTNNA1, GTF2H3, PRKD2, TLR4, SUMO2, GPC1, DAG1, EPAS1, FOXO1, CYBA, PLSCR3, ANKRD28, SSC5D, ANXA4, TCF7L2, PRKAR2B, HEYL, ILF2, ITM2B, SDCBP, TNFRSF1A, JAM2, FOXS1, DNASE2, LPL, PPP2R5A, TP53I11, BTG3, PDZRN3, RGS1, M6PR, GTF2I, GJC1, SEMA3C, SRCIN1, BCLAF1, PRDX5, CLDND1, ARL15, BPTF, THY1, KLHL24, RAB25, SNAI1, GLA, FYN, FLOT2, SEPTIN10, CRIP2, ATP6AP2, GRN, HNRNPK, CRTC3, ITGA5, PRKAR1A, GPC3, FKBP10, FCHSD2, ARHGDIB, MT-CO3, DLC1, SELENOF, TAGLN, ENG, AIMP1, COX7A1, TPP1, MGAT1, TENT5A, ARMCX3, MAGI1, RGL1, RALY, CLSTN1, CD34, IL13RA1, TUBA4A, ATP6AP1, BCAM, PDLIM7, FAM167B, LMCD1, CREBZF, SELENOM, TMEM35B, ETS1, MFAP2, S100A10, GGNBP2, PDGFRB, CHL1, RPN1, ROCK1, FSTL1, THBS1, OSBPL9, SH2D3C, MAP4K5, CRK, MIER1, HSPH1, JAG2, H6PD, ISLR, RNPEPL1, SOX7, PLS3, ANTXR2, SEC62, MPZL1, CD47, HLTF, PREX1, TLE3, PLXNC1, ACTR3, CORO1A, JARID2, FOXO3, NCAM1, C1orf54, MTSS1, CUEDC1, MIEN1, SCN7A, PLXND1, NHERF1, NOP10, LAIR1, SIPA1, IDH3A, CD302, ITM2A, PSIP1, SUMO1, GHR, SPARC, RAP1B, SEPTIN7, TNFRSF1B, CADM1, TCP1, SERPINE2, TARDBP, NDUFB9, RPS5, CNIH4, FLRT2, TMED10, CAPZB, PPM1F, KIF1B, CYTH3, VDAC3, ANGPT2, MINDY2, FBXO3, NPL, ARHGEF12, MAP1B, EVL, LMF1, CBX5, TSPAN14, GOLM1, SERPINB1, SPRY2, RNPEP, ATP6V1F, EGFL7, ANXA2, POR, LYVE1, TTC14, PAFAH1B1, CNPPD1, FERMT2, ATP6V1G1, CAPZA1, PPP4R3A, TTYH3, G3BP2, DYNLL1, SIVA1, SLC1A5, NOL4L, ICAM1, OSTF1, BIRC6, VPS36, CAPZA2, EIF4H, ROCK2, CCT5, PGM5, PTPA, RERG, PCDH18, ARPC1B, SFRP1, YIPF5, CALCOCO2, S1PR2, PEPD, LRATD1, SELENOP, CCDC85B, PI4K2B, CREG1, INSC, NET1, ADAMTS7, ARRDC3, CPE, GUK1, RBM18, DSP, FNDC3B, GLS, CNOT6L, LTBR, CPNE3, APBB1IP, C1QTNF1, LXN, DOCK9, GSN, KIAA1191, LOXL2, PEAR1, PMP22, TRIM47, WLS, STK25, MAP3K1, HSPB1, TTYH1, PLEKHA4, PALMD, MEF2C, PLP2, LGI4, CAP1, COL15A1, C4A, DNMT1, KDM5A, RGL2, CLIC2, SMARCD3, RRAS, CDK2AP2, ADGRG6, PSMC6, TPM3, PAXX, DMD, SORBS1, TLE5, CXCL14, SMAP2, SLC2A4RG, ELOVL2, S100A6, FAP, CYTH2, PRDM8, EFS, NPC2, SH3GLB2, FAM3C, FBXL20, FAABTP, GLT8D1, TRIM29, ABCG2, CDC42EP5, RNASE4, HINT1, RAB7A, KRT15, GALK2, CD163, RPIA, GJB3, GOLIM4, SPRY1, ILK, DIPK1B, TFAP2A, PDAP1, BRD4, CAPNS1, ATP5IF1, VWF, TALDO1, CREB3L1, LOXL1, SNRNP70, CREM, RPL39, LRRFIP1, NDST3, RAB11A, SLC38A2, AKAP9, HNRNPLL, ADAMTS12, MAL, EPB41L3, YIF1A, MYO5A, IPO7, CAMTA2, HNRNPU, SOSTDC1, FLAD1, YBX3, NDN, RHOBTB3, TSC22D3, GPD1, XBP1, PSMD8, ANXA6, SEPTIN8, RNF181, CRYAB, IRF3, SQSTM1, PFN1, FOLR3, DPT, RASL12, SOX18, RMND5A, MCRIP1, ANXA11, ELK4, NDRG1, SMC3, MYO6, MACF1, AKT1, PCDH9, IQSEC1, NDUFA2, GNB4, PTPRB, NXN, MARCKS, PHAX, KIT, CCNG1, RB1CC1, SVIL, CCT4, NRAS, IRF2, MAT2A, ATP2B4, PPA2, CAV1, CARD19, AFTPH, ACTR1A, CTSS, TMEM106B, GPIHBP1, BST2, PTK2, APLNR, RAB10, LATS2, FILIP1, THSD7A, ATP5MK, ATP6V0B, SLCO2A1, MGLL, CD81, TRIOBP, SIPA1L2, DDX24, CLDN1, SNX9, STRN4, MAPRE2, SGCE, RASSF8, CD37, SEC23A, CCT3, RAB5C, GAL3ST1, PAPSS1, ANGPTL1, EGFL8, TEAD1, CD2AP, BPHL, PTPRC, IL18, RBMS3, F13A1, TMEM131, ADAM12, TRIR, DRAM1, DDX39B, CYYR1, PIGT, OTULINL, TRIB1, IDI1, COMT, GDI1, ARHGAP29, EDN1, COBLL1, CTSD, NSA2, DPYSL2, SSPN, TPD52, CARD9, FNDC1, EIF3F, MYL12A, MLF2, RASSF4, STX6, EPHB4, CRABP1, MSH6, POLR2I, CALU, PSME2, IQGAP2, MPRIP, PUF60, AP2M1, NFAT5, MDFI, CCDC9, TASOR, CYP20A1, LOX, TPM1, ATP1B1, RAPGEF2, NOVA1, ADAMTS9, G6PC3, IDH3G, ASAH1, P4HB, PKDCC, SKP1, PCYT1A, CDK2AP1, PSMD7
Column: ADVS-11-2306703-s003.xlsx-pig-celltype-Unnamed_6

Genes (919): TOP2A, ATP4B, KRT8, SNTB2, PKP1, THBS2, CST6, SFRP1, VPS28, RAB2A, APOE, PLXDC2, BPHL, THEM5, CTNND1, CDKN1C, PLEKHG6, ADD3, ANXA2, CYP51A1, CRIM1, GGH, MAGED1, KPNA2, DBI, COL6A3, RARRES2, RUNX1T1, RRAD, RCN2, UBE2S, MRC2, TNFAIP3, ANLN, ADGRA2, SNAI2, UBB, CLIC3, MT-ND6, AKAP9, GOLM1, KLF6, PLAC9, PDXK, SACK1B, DSP, CAVIN2, LSAMP, CSRP1, SFPQ, FNBP4, MYH14, RBMS1, GRTP1, HINT1, KLC3, GPC3, AEBP1, FBN1, TAX1BP1, STK17A, NID1, RAI14, HMCN1, CHPT1, NEURL1, ANGPTL1, ANXA7, BHLHE40, SEMA3C, LAMB3, STPG4, EHF, GNA15, WNT7A, KIF4A, NEK2, NDUFS5, WFDC1, CLU, KRT1, COL3A1, LPCAT2, COL14A1, COL17A1, NOP58, CYSRT1, SEPTIN7, CCNL1, NPM1, NFKBIZ, GPBP1, MAD2L1, NCAM1, CEBPA, TNFAIP6, TMEM245, MLLT3, CD9, HOMER2, PHGDH, SELENOP, PMEPA1, PKP3, NECTIN3, AP2B1, CLIP1, CRABP2, CENPE, SERPINF1, TPM4, KIF20B, DLGAP5, TSC22D1, FYN, STMN1, MT-ND4, CXCL14, MMP2, PTPN1, S100A10, DIAPH3, IL18, RNASE4, UBL5, CLDN8, CDKN3, POSTN, PKDCC, ARL6IP5, IRF1, ACHE, COL12A1, GPC1, SLIT3, FAM149A, SLC25A6, PDIA4, PRRX1, PTCH2, SYNCRIP, KLF5, ELF3, EIF4B, ID3, DAB2, LIMA1, IFITM3, RAMP2, GAPDH, SRI, FABP5, PRDX5, OGN, ATP2B1, MAP7D2, DNAJB4, PRDX4, JUP, TOPORS, GSN, AJUBA, TRAF4, LAMA3, NAP1L1, LUZP1, ARHGAP28, IDH1, EEF1G, NDRG4, ACAT2, GGT6, SLPI, CCDC34, SFTA2, HK1, HES1, MGST1, BMP7, FNDC3B, B2M, CCNB1, POLR1F, BCL2L1, ESD, TM4SF1, TFPI, VPS36, CFL2, MAP1B, DPP4, H2AJ, AMD1, GABRP, HNRNPH3, FARP1, SRSF5, IRF2BP2, SH3PXD2A, JPT1, POU2F3, JARID2, ZRANB2, HOXA5, TJP3, PRP4K, NRBP1, FAM131C, DLK2, CENPF, ALDH3B2, DEAF1, GPRC5A, SLC66A3, PTMA, ENO1, SMARCAD1, OVOL1, LHFPL6, SLC38A2, PRDX6, ACADL, NONO, MT-ATP6, EMP1, CCN2, ISYNA1, BEX3, ROBO1, ASPN, FBLN2, BRINP1, NAMPT, SMC2, CST3, MGST3, KTN1, FMOD, TAF1D, EIF6, IGFBP7, TFAP2B, MFAP5, TSPAN15, ZFP36L2, CLDN1, TMEM79, PNRC1, MAL2, SLC16A1, COL21A1, PRSS23, FAM114A1, CFL1, KRT18, KIF23, RAB38, RPL17-C18orf32, ZBTB16, CDCA7L, CDH11, PXDN, SPINT1, SND1, SYNE2, HNRNPA2B1, SAP18, BOC, DUT, SON, ECT2, CENPA, TUT4, LOX, CD81, DCLK1, ITGB5, PSPC1, CDON, EMB, CRYBG2, SERPINH1, ODC1, ARL6IP1, DKC1, CDH1, FOXA1, SUSD6, CLDN23, RAB11A, CALML5, MARCKS, CTSZ, COL1A2, NES, SERPINB2, SAT1, PEG10, BRD2, LEF1, MEIS1, GJB6, NKTR, ANXA5, COL5A1, CYB5A, RAB25, KLF4, HSPA5, LUM, TMEM125, ID2, FBLN7, SMIM5, DST, DUSP1, MCM7, RPLP0, ETF1, NRK, TGFBR3, LAMB1, SDR16C5, INCENP, SERPINB5, COMTD1, BRI3, HNRNPU, RYBP, C1orf198, ATRX, GATA3, CCSER2, SCEL, DYNLL1, ST14, RPS27L, NDC80, GLIPR2, CLDN4, RBPJ, TMEM238, THBS4, NOTCH2, S100A12, FLAD1, TACSTD2, LSR, LRATD1, TMEM50B, HACD3, EPS8L2, PACSIN3, GJA1, TENT5C, IRS2, LAD1, CCDC88A, CLEC11A, SBSN, CCAR1, TPM1, RESF1, SPINT2, AQP3, ID1, MACC1, TGFBI, MAT2A, TOMM20, CKS2, MFAP2, DNMT1, MBNL1, KIF20A, TOB2, SPRY1, QSOX1, EDIL3, NIBAN2, EMP3, SCNN1A, S100A11, RPA3, FZD10, CPXM1, PCOLCE, CRISP3, APCDD1, CARD19, TMBIM6, RBM26, CRABP1, CRTAP, DUSP6, ZBTB10, FCGRT, PPIB, CENPU, TNNI2, MT-ND1, TIMP3, HTRA1, CALD1, EMILIN1, MT-CO3, BCAM, EMILIN2, RCAN1, HSPB8, LYPD3, PLPP1, CAVIN3, NECTIN4, SLIT2, SERPINB8, UPK1B, TNFAIP8, HMMR, CHMP4B, HPGD, EDAR, MT-ND5, SATB1, SOD3, DMKN, FBLN5, PTP4A2, LGALS3, TUBB, LMNB1, CRLF1, HMGB2, EGLN3, SRPX, TXNRD1, DDAH2, EPB41L2, LY6G6C, MXD3, SMC1A, MAP7D1, TUBA4A, GBP2, SF3B1, FGFR2, ATP2A2, MMP14, BCLAF1, DEGS2, TMEM165, NFIL3, DEFB115, EZR, ASPM, TMSB10, ID4, PSENEN, MYBL2, S100A6, THBS1, LGALS1, PDGFA, LSM5, CD248, PNISR, HNRNPDL, SFRP2, CASTOR1, CDCA8, CHD1, HSPB1, TSTD1, SRRM1, LIMCH1, HMOX2, LIMK2, CCN3, TPX2, NFKBIA, SGO2, PGM5, FSTL1, GPCPD1, TMEM98, SLC39A2, HIF1A, ZDHHC18, PPP3CA, COPZ2, MAPK6, FN1, COL1A1, ANXA1, CAST, CSRP2, FSTL3, CBX5, ING2, UBC, KRTDAP, PTX3, PRDX1, CLDN7, HES6, MGST2, NUPR1, TOM1, RASSF9, HBB, ATF3, TIMP1, MAMDC4, F2RL1, ARPC3, YBX3, SELENOM, PSIP1, ECHS1, VASN, WFDC2, SOX9, CCND3, C1QTNF2, SORT1, PPP1R3B, ZC3H13, DSG1, OCLN, KRT14, SEC62, CLK1, CREB3L1, GRN, TXNDC17, COQ10B, ATP5IF1, PIK3R1, ATP1A1, IER5L, HNRNPH1, BARX2, MAL, HSP90B1, LAMTOR2, HSBP1, NGF, RPS5, P3H2, TCERG1, EPCAM, COL16A1, SMARCD3, MGP, NEDD4L, DDX18, LDHA, GXYLT2, TMEM160, RBMS3, HBEGF, MT-CO2, OSTF1, CNN3, IVL, PABPN1, PDGFRA, H3-3A, SRPK2, NASP, FSCN1, TPD52L1, PLOD1, RHOB, ITM2C, CYP2W1, EHD1, DDX39A, SPC24, COL5A2, ANKRD22, RAB10, KIF15, ZBTB7C, CDC34, TP63, KLF10, GOLGB1, HACD2, FST, PMAIP1, WNT10B, GXYLT1, CA12, BGN, NUF2, AP1AR, ARGLU1, ACAA1, MAGOHB, NOTCH3, KRT7, SMC4, MATN2, OSR2, ASPH, CCN1, PPL, AGA, STMN2, TNRC6A, ASPG, KRT4, CTSC, KIF11, THOC6, PCLAF, SDC2, PRXL2A, RACGAP1, RNF19B, KRT15, VMP1, ATP6AP2, TMEM54, CALR, CALM1, NFIA, NOTCH1, SAP30L, ARID5B, THRAP3, TUBB4B, RPS2, EVPL, FJX1, BPTF, PTPRF, HNRNPD, SASH1, DNAJA1, SMIM1, UBE2C, ERBB3, FHIT, SERPINI2, UBALD2, CTNNBIP1, LRRC17, CDKN1A, WNT6, H2AZ2, TRIB1, PDCD4, PGK1, TRA2A, PLIN2, MNDA, RANBP1, GPX8, PCNA, RBP1, TTC3, RACK1, RABAC1, S100A8, SPINK5, PTGES, CTSV, MYOF, HERPUD1, HNRNPM, EMID1, TSPO, PRRG4, CCDC85B, PHACTR2, COL4A2, BAG3, RGS3, FKBP9, SOCS3, SVIL, ANXA6, BIRC5, CDCA3, GPX7, LMNA, PBK, JMJD1C, SERPINB10, EFEMP1, MED13L, CSTB, METRNL, EREG, A2ML1, RHOV, TPR, DEK, PLK1, NFIB, METAP2, TCF12, F3, LOXL1, CLSPN, SCAF11, RBM25, KDSR, PALM2AKAP2, RBBP6, BACH1, CPE, PLET1, BAZ1A, DYNLT3, NUCKS1, PABPC1, S100A1, PTN, TOP1, BBS7, MEF2A, RRBP1, RAD21, RAC1, AGPAT2, SEMA3D, PTPRZ1, MEST, NFIX, ADRB2, ZCCHC24, SMTNL2, ALCAM, TGIF1, TCF4, PNN, ZEB2, DNAJB1, NREP, SOX6, GALNT18, TUBA1B, UAP1, MYADM, NUFIP2, LMO7, SGO1, CDC20, PHLDA2, HSPA8, CCL2, HSP90AB1, HNRNPA1, EIF3A, FKBP10, VARS2, ITPRID2, HSPG2, CCND1, DCN, PLAU, LAMA4, VAT1, RPLP2, COL18A1, AKAP12, AURKB, LRP4, RALBP1, UHRF1, MYL12A, SEPTIN9, SOD1, VIM, ZFYVE21, SH3GLB2, SKA2, DNASE1L1, SAMD9, SSX2IP, NDRG2, REL, PMP22, PRSS8, TYRO3, SPTBN2, CDK14, NUP50, NOVA1, NUCLEOLIN, GNAI1, IVNS1ABP, BEX4, APLP1, ADIRF, ZNF292, EFEMP2, COL6A1, FBLN1, RPL5, FGFR1, TENT5A, SRSF10, COL2A1, TPM2, COL26A1, SPARC, TGFB2, AKR1B1, PCDH9, P3H1, LTBP4, OLFML3, CARS1, GADD45G, ZBTB22, KIF22, CCDC80, MT-ND3, TRA2B, KRTCAP2, EGR1, BAG2, SRRM2, LZTS1, FERMT2, H2AZ1, C1orf116, COL11A1, PTBP1, LSM4, ZKSCAN1, KRT5, NPR3, TAGLN, TRIM29, RBBP8, ROGDI, MDK, PLAUR, DSG3, LRPAP1, KRT10, KIAA1217, COX4I2, PERP, EMP2, RPS8, SPON2, LITAF, RND3, SPRYD3, CHD3, SLC12A2, CXCL2, CALU, AGRN, RYK, NCAPG, RAC3, UCHL1, LAPTM4B, SNRNP70, KRT80, TUBB2B, TK1, PCDH18, IGFBP5, MT-ND2, FLRT2, HSD11B1, PTBP3, WLS, CTNNB1, PTK7, PLD3, ADAMTS1, PHYH, RFC2, SPC25, KPNB1, PLEKHA5, ZFP36L1, RELL1, ZER1, CREB5, DSC2, DKK4, BCAS4, DSTN, NDUFAB1, CKAP2, SERPINI1, ITGB1, MBNL3, ANXA9, AMOTL2, FOSL1, SRSF11, SERPING1, ATAD2, KREMEN2, SEPTIN11, IGFBP2, ANKRD12, MT-CYB, MFAP4, CD151, CD63, DDX5, CAVIN1, CCNB2, FBN2, MFGE8, VCAN, FOS
Column: ADVS-11-2306703-s004.xlsx-Supplementary_Data_3-gene

Paper: PMC11132071 (part 2 of 2)
